Source: Rummagene, which extracts columns of genes from supplementary tables. Genes are given as human symbols even where the study used another organism, and not in the table's order.

Genes (1732): PAFAH1B2, CCL19, UBE2V2, PTGFRN, SNX8, RRAD, EFCAB14, ZCRB1, RIMS1, ZDBF2, STC1, GIGYF2, GPT2, UNC5C, PRDM1, RSL24D1, KMT2D, SLC35G2, SYT9, DRG1, DNAJC13, INHBA, PDGFC, KLF12, MUC17, UBQLN4, ATP8B2, ESF1, BRD1, PAAF1, ERLIN1, CCNK, CSMD3, GNG10, PAG1, KHNYN, HGF, SLMAP, B3GNT5, TENT5C, DNAJC10, LRRC19, RNF169, RRAS2, RPS6KC1, CPSF6, ABI2, DOK5, MCTP2, CCDC120, NEMP2, GIGYF1, GXYLT1, LCOR, DHRS4L2, RFX2, MAGEE1, ATOSA, VOPP1, SFT2D2, LCLAT1, ANAPC1, SLC35C1, CAPZA1, ZNF367, ZNF507, POLR1A, KMT2C, ZCCHC3, MED20, CTPS1, DSCC1, ADGRL3, TSPAN33, KLHL15, PLEKHO2, CTRL, SLC16A10, JAKMIP2, PIP4K2A, HOXA11, RRP1B, UNKL, DDX5, SPEN, PRRG1, MAST3, GNAQ, ELMO1, HMGB3, PPP1R9A, CYYR1, STAG2, STOX2, NF1, RTN4R, FAM133A, DGKH, TENT2, CREG1, NEK4, TENT5A, NTM, HIPK1, BRAF, BNC1, KXD1, STK35, SLC39A10, VCPKMT, CYB561, DPY19L1, SENP5, RFTN2, PAPOLB, TTN, RNF103, SH3GLB1, CHI3L1, EN2, WDFY3, GOLGA8A, GARRE1, GLCE, UBE2J1, GALNT1, ATL2, IDH1, TM4SF18, NAA25, CDC37L1, CA10, ECPAS, CFHR3, AFF3, SLC4A7, SPHKAP, SLX4IP, ANKRD20A1, DOCK7, VAV3, PARP6, APPL2, USP45, KLF9, S100PBP, VPS33A, SLC38A7, FBXO17, RAPH1, TMEM87A, USP49, SH3KBP1, JAK1, TNRC6B, CARS1, SCRG1, FLVCR1, SIKE1, ZYG11B, DIP2B, RAP2C, PRKAA2, BCL2, EIF4E3, B4GALT6, STK39, PM20D2, TRPM3, KCNIP4, FLT1, SPA17, PPP3CA, PTP4A1, RAD23B, MSI2, UGT8, DHX36, FAM81A, FOXG1, SNAPIN, BLTP3A, SAMTOR, ANKS4B, CBX2, FAM9C, ZNF770, ZNF100, CHMP2B, AMER2, AASDHPPT, TIMM22, GPR157, SEMA3A, CASP3, ATG2B, TVP23C, TRIM71, SV2B, KBTBD7, NHSL3, GLCCI1, CBX3, MIER2, CDK12, PKNOX2, TLE1, ANKRD13A, SOX4, MEX3B, HECTD2, RORA, RNF168, SH2B3, WNT2B, PGM2L1, TANK, ARHGEF12, LHX5, NR4A2, MTBP, PIGA, LRFN2, TEPSIN, GM2A, SLAIN1, RPRD1A, NR3C1, TXNDC5, KIAA0319, ERCC3, FUT4, BET1, CCNF, DENND2C, FBXO45, SLC26A11, GMEB2, SOX9, TVP23B, NEBL, TNFRSF10D, MBOAT1, UBE2R2, HOXA1, TBPL1, TMEM200C, SBF1, SEC23IP, LRRC8D, PARP8, VAT1L, MAP3K5, DDI2, C14orf39, CALU, SPICE1, NFIB, SLC44A3, CLIP4, SLC6A6, GRM6, PRDM5, JDP2, PNPLA1, ADAMTS3, HDAC5, TDG, TMTC1, ME1, STK17B, NHS, TNRC6A, ATAD2B, RAB38, ARFGEF3, PPARGC1B, UGT1A8, N4BP2, TMCC1, PHC3, LYRM7, DPYSL2, LRRC58, KCNJ3, RALGPS1, SUPT3H, TASP1, NAPG, DNAJC25-GNG10, ELOVL2, B3GALT5, AVEN, RNMT, UBN1, SEMA6A, EPG5, SYNGR3, MICAL1, TTLL7, SNX29, LMBR1, GAREM1, ARL15, ONECUT2, ASAP2, SLC35B4, NEUROG1, PGBD2, LRRC17, TMEM26, ZBTB39, RCOR1, PPWD1, C8orf44-SGK3, IRS2, SGK3, IRF4, COBL, TDRP, PRSS37, SORD, CAMTA1, MYH10, BCLAF3, GOLGA1, NAGPA, ZSCAN29, ARL8B, PPFIA2, PABPC4L, SMARCD2, YPEL2, NKX2-2, AFAP1L2, TRPM1, CNTN4, CARNMT1, LHX1, TMEFF1, NCAM1, MYBPC1, CADM2, ATXN7L1, UBE2G1, ARHGAP28, STYX, MIMS2, DRD1, CPEB3, TUT4, OSBPL3, KLF7, RCHY1, KCTD7, ST8SIA4, PABPC1L2B, ADGRA2, ARHGAP26, RAI14, C10orf90, LMLN, TNIK, MARK3, CD80, GDA, SPTY2D1, GRK6, PRPF39, ADRA2A, ELMOD2, MARCKS, ACTC1, EIF4E, SORCS3, ZBTB38, BAZ1A, DGKI, EMCN, MYOZ2, PFN2, ADAM18, HSPA5, WDR44, USP37, MAP4K4, SFXN1, NDEL1, CDH6, TOPBP1, GABRA5, ERICH3, CD99, DDIT4, SCN1A, SPAG9, RBM4B, GPATCH2L, TRAPPC14, IP6K3, TIA1, MAT2A, ZNF529, RNASEH1, SLC10A7, SPTLC3, HEMK2, PNMA1, NKAIN2, MZT1, SOS2, CELF1, HPS4, GALNT3, CCNT2, ZNF594, UCP3, PLS1, ZC3H8, USP44, CHORDC1, FBXO34, SLC12A5, STOML1, AKAP6, GRK5, ZNF141, PSTPIP2, PRRT2, PPP3R1, NAA35, KCTD8, ZNF510, DCP1A, SEC22C, ABL1, CEP85L, PGM3, VAMP3, HTR1F, SCML1, ZNF704, ARL10, VPS13C, ESCO1, DSTYK, CTHRC1, ARID4A, PLPP6, ZNF281, EPC1, MED6, FRK, BSN, PANK3, ARHGEF6, MLXIP, PEX5L, GCSAM, STRIP1, IRF2BP2, TBC1D30, GLUD1, SMAD2, SORBS2, DOCK4, DMD, FBXW7, SLC6A9, WWP1, PTBP2, TMEM121, LIFR, RARB, ASB2, ABI3BP, CEP15, HNRNPUL2, AZIN1, NUDCD2, KLF8, PBRM1, GFM1, NUDT5, SLC36A4, MYH11, SHISA3, ATP8B1, SOCS6, POGLUT3, SLC71A1, EDAR, SBK1, PTK7, RPL26, MSANTD4, MFN1, BDP1, FIGN, SLC9A4, SOX13, PDE4D, PROX1, DMXL2, GJA1, KLHL2, SETD7, ERI2, NFATC2, FN1, PTPN4, LGI1, MBNL1, DYRK1A, SLC41A2, IRS1, AIDA, E2F7, PRICKLE1, SKIDA1, EDIL3, RPS6KA2, CCDC50, MAP3K7, UNC5D, RIMKLA, TAB3, SKP2, ZNF197, ESPN, VAT1, ZEB2, ZBTB41, ATP7A, RASGRF2, IFNA21, IPMK, KSR1, PITPNM2, HDIP1, SNTB2, ITGB8, RHBDD2, CAMK2N1, SPOCK3, HDAC9, LRATD1, JOSD1, IGF1R, BMI1, WAPL, GUCY1A1, FOXA1, TMEM170B, ATAD5, HOXB8, ATL3, OSBPL8, RAB2A, PIP4K2B, ASXL3, PLXNC1, DDHD2, USH2A, TPM4, ZNF831, P4HA2, IER2, ZNF644, JAG2, IL2RA, TTBK1, LPAR3, NECTIN3, SGSM1, LRCH2, POU2F1, GPCPD1, CSNK1A1, GAN, EZH2, EEPD1, USP6NL, AP3S1, SHOC2, GTF3C4, RC3H2, ATXN1, EDC3, LRRC8C, NOAZFP, MAP3K1, AMOTL1, NID1, CARF, SLC29A3, RAPGEF2, TNKS, TSEN15, SLC25A36, APOL6, ASAP1, SDK2, CD2AP, ITGA6, STX16, EML1, PLPPR4, B4GALT4, ZNF521, LRRC40, SLC22A23, TMEM255A, RTCB, CISD1, ZNF711, PTEN, ANXA11, AMOTL2, ACP2, ORC2, ACTN1, KCTD5, FRZB, RFX3, FAM217B, LIN28A, BRWD1, ZBTB44, EYS, TMEM67, USP15, MBD6, YWHAZ, GRM3, POLR3G, CEP350, HIPK2, FAF2, TIMP3, NUS1, YTHDC1, MFSD11, SCN2A, NAALADL2, PDS5A, MXRA5, PER2, PTK2, PGM1, SLC35A3, MFSD6, POU4F2, PKHD1, ADRB1, CNOT2, NR5A2, PPP1R14C, AP4E1, PDE7A, SPCS3, PIK3R2, TECPR1, STX7, APBA1, EPB41L5, CDC14A, MIS12, AP3M1, ALPK3, PTGER3, BNC2, WDPCP, ZFHX4, SRSF7, CLCA2, TMEM106B, CSAD, HACE1, KCNN3, FGF20, COL25A1, WDR75, CCDC71L, NR3C2, OVOL1, TLL2, ETFBKMT, MCF2L, POLR1F, RAB32, SOS1, CBFB, TMEM121B, CLCF1, POP1, KLF3, UHRF2, ZNF318, RMDN2, CACNB2, PPM1A, CCNE2, PDCD10, KREMEN1, ABCA8, PLA2G12A, CAT, JUNB, HTRA3, MNT, DAPP1, USP46, HECW1, FBXO39, FGD6, GATA6, BRAP, HIC2, TRMT5, LRRTM2, SLC16A14, REV1, NEFM, ARLN, SLC6A3, NAP1L5, PPP1R12A, IRAK1BP1, RGCC, CAMK4, BCL11A, LATS2, RCBTB1, PLAG1, DCX, ANKRA2, SP4, TBL1XR1, GCLC, LHX9, PPTC7, PAQR3, ERC2, UNC13C, PREP, CDH11, NXT2, RANBP2, AUNIP, C21orf91, PPP2R2B, DDX46, RAB23, ITGB1, UPF2, MEIS2, EML4, EFR3A, ZDHHC21, NUP58, RUNDC3B, TMED2, GULP1, TMEM170A, JAKMIP3, SLC66A3, PIRT, FBXL14, PSME4, PGAP4, KATNBL1, HSPA4L, ACTR1A, PLA2R1, NCOR2, FBXO32, GRB10, GK5, ABCG5, STAC, ANK3, SSBP2, FRMD4B, KCTD9, PATL1, ITGA2, SUV39H2, GNA13, CALB2, PDS5B, LMO3, GTPBP10, ZDHHC17, MTMR12, BRD3, CEP120, KLHL20, MAML1, WASL, QKI, COL9A3, SACK1F, OTUD4, FBXO28, SSX2IP, HLX, TFDP1, SLC1A2, NRIP1, TK2, SCN3A, CPNE3, ANKRD12, CACNB4, SIX4, FUBP3, HEPHL1, ANKRD22, STIMATE, APC, PITPNB, MEOX2, UBE2K, RAP2B, ARHGEF40, KCTD16, KCNA4, LPP, KLF13, FAM161A, SESTD1, RARRES1, U2SURP, FAM156B, SLC36A1, SNX6, FAM13C, LONRF1, DSG2, SUB1, YOD1, RNF213, MYO1H, ZNF148, PPIL4, RFX7, CCNA1, URM1, DPY19L3, DACH2, SSH2, ANKRD31, PHF20, SIM1, RAVER2, DNM3, NCOA3, PCMTD2, NUP93, ADAM12, ATF1, BMP2K, MAP7D3, MB21D2, KIAA1549, SNAPC3, ZSWIM6, DTNA, TEX55, ADAMTS9, TOMM70, ASB3, PIK3CA, ZFY, TWF1, UGT2A3, CAMK2D, PLA2G2C, LHX8, PLXDC2, SOX12, AFF4, DGKZ, ASB4, KCTD3, CTTNBP2NL, OMG, YY2, EDNRA, ZNF547, ABHD13, FAM13A, KIF3A, MAPK6, VAPA, CPEB2, KMT2A, PABPC1L2A, RAB8A, BCL11B, PALM2AKAP2, SIDT2, CTH, PIK3C3, SNX30, TRIM37, EVX2, NCKAP1, ENPEP, TCF21, GATA5, ZMYND8, PEX13, CNOT6, EVI5, RAB15, JADE3, NLGN4Y, OR11A1, NHLH2, RPL37, BAZ2B, NFYB, CEP41, TPP2, CYSLTR1, TRIM13, EFNA3, CDH20, TRPS1, COTL1, GRIA2, NCALD, PSD3, SEC23A, ZRANB2, CSMD1, TCF24, DOLPP1, MIGA2, DLGAP2, CBLB, CCDC171, FYCO1, ELAVL2, PLAGL2, SLC35F3, CEP44, CCDC97, CBX8, RBFOX1, NR2F2, WDR26, RHOB, CCDC38, BNIP3L, NR6A1, PHETA1, INO80D, ZFC3H1, PDE5A, M1AP, LPCAT2, LIMS1, GFPT2, DACT1, VGLL3, HDGFL3, ADRA1D, FOXP2, NEUROD1, LSAMP, GUCY1B1, MICB, MTCL3, HNRNPA2B1, SIRT1, GTF2E2, ZBTB11, ZIC1, THAP12, KCNJ12, UBN2, SNRNP48, ANO4, PTPDC1, RPL27A, CILK1, EIF5A2, LCP2, ZBTB7A, DLD, MBTD1, DIPK2A, C9orf153, EDEM3, HCFC2, PCDH10, TFPI2, AVL9, NOVA1, ATP6V1B2, CYB5B, EXD2, PDGFA, NADK, RNF122, HIPK3, SLCO6A1, PLXNA2, SPAST, XPR1, EEF1A1, RHEBL1, NUCKS1, FBN1, HNRNPA3, OXR1, ZMYM2, SLC38A1, CNOT9, SAMD8, WDR19, IL1RAPL2, SALL4, ZNF736, RNF121, FAM43A, R3HDM1, CYP24A1, DHX40, RRN3, RAP1B, GPRIN3, OTUD6B, PAX3, ZNF814, GNAI2, IKZF2, ZFX, PPP3CB, CECR2, SEC31A, ERBB4, ARID4B, FBXL20, FMNL2, VWC2, CNR1, ROCK2, ATP8A1, TRPA1, ADRB2, MAGI2, GLDC, RNF220, CCDC18, CD6, UBE2D2, AMER1, ARID5B, HYCC2, TMEM86A, ADAM22, FXR1, SEPTIN8, TRIP12, SNX10, FCN1, MMD, NFAT5, MRPL50, LYPLAL1, MBNL2, MMP21, BOD1L1, MFHAS1, AGO3, LRRC8B, NEDD4, MIER3, LRRK2, FBXL4, JPH4, CCDC148, MYBL2, SRSF10, KCNJ6, NRBF2, STK38L, CEP76, MICOS10, SCML2, SH3RF1, MSS51, LIMCH1, CYRIA, ZNF200, PHIP, PRG4, PPHLN1, SMURF2, KIAA0408, ZNF491, TICAM1, SLC5A3, MAP6, SCAF4, UBE3C, MBNL3, CCDC14, CCDC117, CPNE8, AR, SRGAP3, TULP4, RASGEF1A, KRTAP26-1, NTNG1, WDR70, SAR1B, KIF11, HNRNPA1, PRLR, WDR7, LCORL, GPBP1, MAFG, ITGA9, RUNX1, UBE2D3, SLC35A5, EIF2S3B, RANBP9, CALHM5, OGFRL1, FBXL17, LNPK, BRINP3, CCDC43, RFX6, C8orf34, UBAC1, MSANTD3-TMEFF1, RGL1, ARID1A, STX2, GPR150, RSRP1, C11orf21, TSPYL4, KLHL4, UBE2D1, ABCC10, RAB22A, XPO1, FANCF, IFNGR2, DESI2, PGP, TBC1D2B, SCARA5, HYCC1, ARHGAP29, NEGR1, RECK, LTN1, FNIP2, SUPT20H, GATM, AP1S2, CHST1, NSUN3, PCDH17, CDCA7, UBE2F, TCTN3, FAM199X, ROR1, LRCH3, LRRCC1, CLOCK, SCN8A, TRAPPC8, GRIN2A, IGF2R, ZNF208, ZBTB25, GMNC, TNFSF13B, ANLN, ZBED1, VPS26B, CALCR, CIT, GABRB1, HELZ, AGO1, ELOVL5, GALNT7, ITGB3, TMEM245, CKAP4, SLC35D3, MAB21L1, PHF3, DLGAP4, FMR1NB, ARL6IP6, SGMS2, DENND11, CATSPERG, ATRN, TRO, ACBD5, CNKSR3, YBX3, RIC1, TMEM161B, LIN28B, IYD, BLM, ZBTB18, CPE, ABL2, TMPRSS7, CDHR3, FOXN2, VIL1, USP14, CHFR, PPP1R2, COMMD2, PPIP5K2, DCBLD1, RGS17, STEAP1, FAM110B, ZCCHC10, SLC7A11, ARHGEF38, CNKSR2, FGL2, PLXNA1, LARP4, PLCG1, TTC8, METAP2, TM9SF3, MOB3B, TP53TG3D, SOCS3, SEL1L3, NECAP1, GLT1D1, RASA1, PCGF5, TNFRSF10B, PDCD2L, TACC1, TENM1, RAPGEF4, C19orf12, MMP16, ZNF773, TMED10, ITSN2, RASGEF1B, FNDC3A, TRAPPC6B, MARK1, MECP2, ANKHD1, SNAI1, PPIL2, ACVR1, GPRIN2, PELI1, ZNF585A, SOX11, PICALM, CHST2, IBTK, GRM5, LRP6, KRAS, NCR3LG1, TP53TG3, WIPF3, DLL4, PCDH20, DIP2C, ATG4A, PRMT6, TNRC6C, PSTK, KLHL28, CAPN5, BACH2, INSIG2, HERC3, RHD, GCNT2, NRG3, HSPA14, JARID2, EXTL2, SURF4, YPEL5, TRIB3, ITPK1, DCTN4, YTHDF2, ENTREP1, BCL9, PTAR1, ATG12, NEURL1B, PTPN20, MTTP, KDM3A, ITGA8, FBXO30, WDR82, TBC1D8B, NEDD4L, RRM2, MTMR10, USP47, NOTCH1, KPNA3, PPIL3, STAG1, RFFL, NCK2, TP53TG3C, TMEM181, FRMD4A, CSNK2A2, ZCCHC14, YBX1, PUM2, NBPF20, KIDINS220, KCNMA1, KIAA1328, BCL6, KANSL3, PNKD, ZDHHC15, TNPO1, ELAVL3, CACHD1, SOCS1, BCL2L11, RPA2, SCYL3, SLC30A1, A1CF, HCN1, RNF157, AHR, ELL2, ENPP5, SIX1, ZNF680, TBC1D15, FAP, CAPN7, EAF1, MYO5A, LPGAT1, SEMA6D, MAST4, CFL2, CSNK1G1, EPB41, ELK4, IQCB1, SPMIP4, TM4SF20, STT3B, PYGO1, VIM, RNF217, LOX, TAOK1, PPP1R18, SCN9A, PGR, SNX16, ADAM19, SLC2A14, TBC1D10B, SEC24A, LIN7A, REEP3, SYPL1, ARMH3, PPP2R1B, HOXA13, ARFIP1, EPHB2, TRIM9, POLR1D, ZRANB3, TRIM59, SH3PXD2A, SLC30A8, G3BP1, FST, ATP2B2, ZFAND5, MTDH, SNAI2, FHOD3, SPART, DEXI, BRWD3, ITGA4, PAK5, WDR1, EPHA3, STXBP6, UACA, DACH1, FAM24A, VENTX, BTBD7, DHRS4, WDR43, NT5E, TRIQK, MON2, NSUN4, CPEB4, SMDT1, MORF4L1, DOC2A, SEH1L, CHD9, ST8SIA1, MAP3K21, P4HA1, MAP3K13, ARK2C, ABCA12, LIN7C, BECN1, VSTM4, CELSR3, ATG5, CNGB3, IL1A, KIFBP, MAPK8, SEC22A, PARP16, PIK3CD, C15orf40, GAGE1, ZFP1, SNX1, NRK, KLF10, SPEF2, CCNJL, ANKRD66, USP22, SKIL, CEP170B, PDE3A, BEND7, CEACAM1, WIPF1, TET1, SEMA6B, CHRM3, GSKIP, SLC30A4, REV3L, CRISPLD1, MAP3K2, ABCD2, SEPTIN3, ATP11B, AGO2, MOSMO, PHACTR2, KRABD5, CLASP2, RALGPS2, MEF2D, UBE2I, TMEM87B, NLGN1, NACC2, PCGF3, BCAP29, TOGARAM2, RAB27B, IFNAR2, EPHA5, HTR4, CLRN1, ATP2B1, ARL4A, BACH1, PGCKA1, ENOX2, IGSF10, RASA2, PIGX, ELK3, CERS3, TENT4B, TP53INP1, NFATC3, LRP12, YTHDF3, FLVCR2, SLC22A5, ALG10B, DPF1, ITSN1, HOOK3, BOD1L2, AP1B1, RBM26, FZD3, DYNLT3, PARP15, PNISR, EPDR1, FHIP2A, ITGA5, RBM12, VPS41, ZNF480, RTKN2, RASGRP3, STIM2, SDAD1, ACSM3, TRPM7, PDE4DIP, DCAF17, DNMT3A, TNIP1, NDUFC2, TRPC6, TUSC3, MESD, SLC38A2, RAB21, DBF4, RABGAP1L, TMEM47, PEG10, ZNF280B, CERS6, SAMD4A, TSPAN8, BEST4, TMEM33, RIMBP2, RIOK3, PITPNC1, TENM3, SLC9A8, SETD1B, AKAP10, PDP2, EBF2, NECAB1, ITGA1, ARID3A, DORIP1, MIA3, NSG1, REEP1, RUBCNL, MED12L, NRXN3, CHL1, TLCD4, MFSD8, DAB1, ABCC9, DNASE2B, PHTF2, ALG9, PRUNE2, SERINC3, SMAP1, GAS2, CEP170, C3orf38, CDH13, NAV3, TMEM229A, GNPDA1, PRKG1, IFNLR1, LHFPL2, GTF2H1, SNX33, BCL10, C9orf72, ACAP2, ZDHHC14, PDSS1, JMJD1C, HORMAD1, NRBP1, MINAR1, DENND1B, VTA1, IPO7, BIRC6, TNKS2, BAHD1, GNRHR, FOSL2, RUNX2, UBXN7, RPGRIP1L, PPP4R4, ANKRD17, PTPN13, TSPAN14, SNX27, EYA2, SGCB, KIF16B, ZHX1, LMBR1L, PI4K2B, ZNRF1, MAGI3, PELO, COL13A1, SLCO5A1, LYN, VKORC1L1, SYBU, JAM2, GOLT1B, STS, SSR3, USP2, PTPN21, RAB7A, RASAL2, SNX18, SMIM14, TRDN, DDAH1, MTCL2, ICOS, EEA1, ELL, CUL3, TMOD2, FOXO3, DCUN1D3, FUCA1, DCUN1D4, KCNJ15, PTBP3, PPARGC1A, ZBTB6, SLC35F1, AAK1, FOXD1, EMC4, SEPTIN7, EIF1AY, CAND1, TTPA, MUC20, RARG, NUFIP2, SLC39A6, SEC61A2, SETD2, TM4SF1, HAPLN1, ERG, TM7SF3, GOLGA4, MAN1A2, COPS2, RAB3D, DCUN1D1, VPS13A, WNK3, CEP128, USP48, RBM15B, HBS1L, PTCH1, PAWR, FAM156A, ZDHHC2, EED, CUL2, RAB11A, RAD9B, GALNT2, CELF3, ATP2A2, SOD2, MIB1, PROSER1, FAHD1, GDNF, C1orf174, TARS3, ZPBP2, EXOSC3, TOX, BCOR, GPR139, LCP1, CHIC1, FYN, MPZL3, NOL4L, DNAJC3, PPP1R12B
Column: 41598_2021_43_MOESM2_ESM.xlsx-DIANA-name; 41598_2021_43_MOESM2_ESM.xlsx-DIANA-name_1
Caption: predict miR-30c-5p target genes, the online tools and databases of TargetScan28, miRDB29, miRWalk30, and DIANA3**1**  Supplementary Information 1

Genes (350): ITSN1, PLAGL2, PROSER1, RAPH1, NRXN3, SOS1, ARID4A, KCTD16, SLC5A3, TRPS1, HOXA11, PALM2AKAP2, VAV3, NACC2, RAP2C, CCDC117, CPSF6, ITPK1, TET1, TRIM9, SOCS6, TLL2, FZD3, USP48, ST8SIA4, TRIM13, PPP1R12A, BDP1, LHX8, FBXL20, TNRC6B, AGO1, GALNT3, NAPG, RNF122, SNTB2, IRS2, KCTD5, PBRM1, RAB22A, PIP4K2A, SCN8A, SEPTIN8, DCUN1D1, FHIP2A, NR6A1, CSNK1G1, SCN3A, ADAM19, EML4, SPCS3, ZNF704, STOX2, SETD7, OTUD6B, UGT8, CCDC71L, BRWD1, YPEL5, ESPN, SLC6A6, COL9A3, MIER3, UBE2R2, AZIN1, MTTP, RASGEF1B, LMLN, TMEM86A, BCL2L11, NEDD4, BLTP3A, XPO1, STK39, ARHGAP26, HNRNPA2B1, YOD1, ADAMTS3, GARRE1, MBNL2, COL25A1, MBNL1, RARG, BRAP, COL13A1, CDH20, CLOCK, PRKAA2, PLXNC1, FNDC3A, PIP4K2B, KHNYN, SLC6A3, SSX2IP, HMGB3, MAST3, FRZB, SBK1, SNAI1, CEP41, EXTL2, MCF2L, SLC7A11, DGKZ, BCL11B, GOLGA1, BAZ2B, STRIP1, STIM2, MTDH, QKI, DIP2C, CPEB3, SNX30, KCNA4, PSD3, UBE3C, KLHL20, RAD23B, EPB41, SBF1, LRFN2, MICAL1, NAA25, BRWD3, ZFAND5, ATRN, RNF220, CEP170, NRG3, RHEBL1, FYCO1, ZDHHC17, DNMT3A, FAM110B, PPP1R9A, KSR1, CNKSR2, PAX3, LPGAT1, HNRNPA3, EVI5, MZT1, ASB3, MED12L, INO80D, RASA1, ABCC9, VPS13C, NF1, NHS, CCDC43, LRP6, NR5A2, BACH1, MAPK8, KIAA1549, RAB15, HNRNPUL2, SLC36A1, MAP3K5, UBN2, IDH1, RUNX2, CD2AP, JAKMIP3, ARID1A, TBC1D2B, HCN1, GLUD1, STAC, REEP1, ERG, NLGN1, ALPK3, IRF2BP2, A1CF, NSG1, DENND11, PHACTR2, KCTD8, MFHAS1, VAT1, RORA, SLC38A1, PTPN4, PTPDC1, STC1, ZBTB18, P4HA2, LCLAT1, NFAT5, ADAM12, KRAS, GALNT2, BCL9, IFNAR2, UBE2J1, UBE2D3, ELAVL2, RBFOX1, MSI2, DOCK7, JOSD1, MIA3, FBXO34, CYSLTR1, PAWR, CACHD1, LIMCH1, SLC22A5, RAPGEF2, STAG2, ZFC3H1, TTLL7, TRMT5, SCN1A, TENM3, PLXNA2, ATL2, GJA1, SKIL, NEURL1B, FAM217B, ITGB3, MAP4K4, ERLIN1, KLF9, ROR1, CAMK4, MAN1A2, IRS1, SOX12, PDS5B, SCN2A, SH3KBP1, TNRC6C, ZNF148, TP53INP1, LMBR1L, NAV3, GMEB2, EED, EYA2, CADM2, PCDH17, SPEN, TBL1XR1, ATP2B1, IKZF2, LIN28A, SLC41A2, TRPM7, HYCC2, NFATC3, GXYLT1, ATXN1, HCFC2, MFSD6, ELOVL5, SNX33, PDE4D, DPY19L3, ELL2, PHTF2, PRICKLE1, CAMK2D, IGF2R, LIFR, JAKMIP2, NEDD4L, CBX2, TRIP12, XPR1, SCN9A, MXRA5, GNG10, SAMD4A, CARF, HECW1, CFL2, DDAH1, DGKH, VPS26B, GMNC, CLCF1, KIF16B, CBLB, TNIP1, DCX, SRGAP3, RAPGEF4, ZEB2, PRRT2, SHOC2, MBOAT1, UNKL, CELSR3, CHL1, FAM199X, MAB21L1, CHST2, JARID2, NUCKS1, PRDM1, NTNG1, ZNF197, SEMA3A, MAFG, FIGN, SLC25A36, CEP350, KMT2C, WWP1, STK17B, NFIB, ITGA8, DSTYK, ZCCHC14, SEMA6D, NID1, UNC5D, PEX5L, CHST1, WNK3, ORC2, TULP4, GPCPD1, LCOR, HELZ, SEC23IP, TAB3, VAT1L, ATP2B2, USP22, TRAPPC14, EPG5, BNC2, PHIP, PKNOX2, CPNE8, TLCD4, PDE5A, LPP, RBM12, HOXB8, MAP3K2, SEPTIN7, EDNRA, FLVCR1
Column: 41598_2021_43_MOESM2_ESM.xlsx-common_target_genes-B3GNT5
Caption: predict miR-30c-5p target genes, the online tools and databases of TargetScan28, miRDB29, miRWalk30, and DIANA3**1**  Supplementary Information 1

Genes (709): BGN, CYBB, MYLK, DDX17, LIPG, MAZ, TFEC, KMT2C, GFPT2, CPM, NUDT3, APOE, ARHGDIB, FNDC3A, CALD1, PLAGL1, SPHK1, HSD11B1, CEMIP, CXCL2, FCMR, ADAM12, ZNF548, NOTCH3, ZBTB16, ITGA1, FNDC1, SMTN, IL2RG, PLK1, NAV1, NID2, ELN, PDGFRB, CTSL, PDZRN4, COPA, PPP1R12B, MFAP2, SERPINE1, PLEC, RAP2A, PLXNC1, COL12A1, TIE1, PLA2G7, UCP2, CITED2, C1S, NAV3, DNAJC7, HSPB6, RASSF8, REEP1, FHL1, CPXM2, ITPKB, MEOX2, SPOCK1, CD74, MMP9, SELL, SNX10, KCNMB1, NCF2, RAP1GDS1, PDLIM3, TPSB2, INHBA, CPXM1, ANGPTL1, FEZ1, FABP4, CAPRIN1, SERPING1, PDLIM4, LY6E, EPHA3, TWF1, SOD3, IGFBP4, MCL1, EPHX1, SLMAP, ANGPT2, IL18BP, DMPK, SPIDR, SCRG1, NR1D2, GZMK, UBAP2L, TGFBI, PRRX1, CCDC80, GPX8, PCGF1, CILP, BBLN, TRPS1, HIPK3, PPP1R10, RASSF5, GNS, TMTC1, AHNAK2, AMIGO2, THBS1, FBXO32, C1QC, COL5A1, CNOT3, TNC, FSTL1, TRAPPC1, RASA2, NEXN, TYROBP, CERCAM, CLDN3, BBX, TENT2, USP9X, JAM3, ACTC1, CEBPD, RBM6, LMAN1, EBF1, CCN1, HNRNPUL1, AQP1, CBX5, MAP1B, ISM1, SAMD4A, NRP1, GPC6, PRNP, SELENOM, BCL2L1, MAP3K20, IL6ST, TFRC, ABCF2, CLPTM1, ZMYND11, CYB5R3, ADAMTS8, NIBAN1, YTHDF3, MGP, CLIP3, PRUNE2, NAMPT, RSPO3, IGF1, PPP1R18, THEMIS2, LGALS1, NAPA, SORBS2, CHRDL2, SYNC, NRXN3, NXT2, CRYAB, SLC1A3, ZNF652, THSD7A, STEAP4, RAB23, EPAS1, STAG2, RHOB, NID1, BSG, DPYSL3, WASHC4, PTPN14, ASB2, VCAN, SHANK3, CXCL8, ADAMTS12, PCOLCE, CCR7, WASF1, ACKR1, GLS, PDGFRL, SLC25A36, SCARF2, CD86, IAH1, ZNF317, FSCN1, PIP4K2A, STING1, CTSK, LAPTM5, CPNE8, GUCY1B1, MYH11, ADAMTS1, SFRP1, SLIT2, PCDH7, TGFBR2, TAOK1, TCERG1, HOXB7, FBN1, CHRNA3, MMP2, NUCKS1, MBNL1, LAIR2, COL6A2, LPP, MSRB3, MYOCD, TREM1, PLTP, COL11A1, FYN, KBTBD2, PRR14, GM2A, LRRC32, PDLIM7, FKBP8, ZYX, MLLT10, KHDC4, PLA2G2A, CD163, CCN4, DDX42, YWHAE, COL6A3, ALDH1A3, MAFB, KCNMA1, ZNF331, AKT3, FPR3, DGKH, IL17RD, RASSF3, FLNA, RDX, SERPINA1, DAB2, DLC1, IFNGR1, VMP1, SELE, RGMA, HSPB8, GTF2I, RANBP2, ZNF423, CD14, PTPRS, CALR, ITGBL1, SLC4A2, COL18A1, FAM222B, DYNC1H1, TNRC6B, TUBB6, CD248, HIPK1, ADCY3, GLIPR1, APOLD1, ARID1A, SYTL3, FCGR3B, OLFML2B, NECTIN2, CHRDL1, CHN1, SEC61A1, COL5A2, GUCY1A1, CSGALNACT1, CPNE2, MOXD1, NT5DC2, FOSB, ENPEP, QSER1, SERPINA3, BUB1, LMOD1, CXCL1, PRAF2, CENPT, MN1, CCR1, ALDH1B1, DES, TNFSF4, CCL4, AEBP1, HOXC6, SPTBN1, PPP1R9B, DIO2, TMEM176B, FN1, COL14A1, F7, SLC20A1, CLINT1, HSPB7, TPM2, ILK, SET, CH25H, FBXW11, ITCH, TMEM267, NR4A2, TACR2, NCOA2, COCH, C11orf96, PLXDC2, C1R, COL8A1, GEM, CDV3, ACTG2, FAM76A, TIMP3, CCL21, MMP7, FDCSP, AGTR1, CAP2, SACK1D, HSP90AB1, BCAT1, OGN, RBPMS, SERPINF1, PLD3, CLEC7A, MTMR1, PCDH9, LOX, CCN2, SERPINH1, ISYNA1, BNC2, STAT1, ADAMTS2, CST1, OSMR, TMEM176A, ADISSP, SLC29A1, LEF1, OMD, IGFBP7, S100A8, OSR2, SBNO2, SPARC, FPR1, TCF4, JUND, BTG2, IRAG1, FMO2, COL4A2, PTPRG, MEDAG, VGLL3, NR4A3, C8orf88, HSPD1, PTBP3, VEGFC, ZBTB38, ECM1, ICE2, UHMK1, CXCL13, MRPL38, TPP1, GPNMB, CRISPLD1, CTHRC1, C1QB, IL6, PTGIS, GXYLT2, NOX4, GRB10, FKBP5, DUSP1, ENTPD1, TP53, COL3A1, NXN, HSPA4, PDP1, FAP, PTPN12, PLPP3, REPIN1, DNM1, GNA14, PENK, DNAJB5, FCER1G, EGR1, CXCR4, G6PC3, SRGAP2, C2, APOD, LOXL2, RAB31, SNX27, GAS1, EGR2, MLLT11, SF3B4, SMOC2, PLEK, FAF1, BHLHE40, SPP1, RHOH, HNRNPH1, ADAMTSL4, CCDC50, DHX9, SLC39A6, IL7R, KCTD12, EGR3, GPR161, ZFPM2, PPP1CB, TRIP10, CD37, LPL, FMNL2, ENC1, SHC1, ZCCHC24, IFITM1, TLN1, P2RY13, BAG2, SFRP4, PKM, HEYL, TGFB1I1, NREP, CUX1, PICALM, SPTAN1, EXOC5, ITGA7, CYP1B1, PSME3, CSRP1, LMO3, CPNE3, NUCB1, RARRES1, FOXP2, COL4A1, ZFHX3, DDR2, SYNE2, C1QA, CFL2, ITGA5, C5AR1, THY1, BCL2L11, FBLN1, DICER1, FMO1, CDH11, GDAP2, PIK3AP1, CSF1R, DDX6, DEPP1, MRGPRF, ASPH, SFRP2, AKAP12, MFAP5, SCYL2, ANGPTL2, PIK3C2A, TGFB1, LTBP2, GASK1B, TPSAB1, PRKCSH, FLI1, HOXA10, THBS4, TIMP1, PMEPA1, PODN, BHLHE22, FCGR2A, SPSB1, FGFR1, HCAR3, SRGAP1, GNAI2, FOS, MAGEA6, CFL1, ZEB1, SAMD12, NME7, ECRG4, DENND1B, ITGB2, MTSS2, MSR1, COL10A1, IFITM2, DCLK1, KIRREL1, UBA1, AQP9, COMP, STX16, PROX1, SMPX, MMP19, NRK, FADS3, BCL2A1, CTDSPL2, DOK5, SF1, NUP58, CCDC71L, BANF1, CACNB2, CD46, COL1A1, SLIT3, ZNF264, DNAJC3, ASPN, RNF213, RERG, IGF2BP3, UCHL1, FHL5, RAMP2, CPVL, CXCL9, EPRS1, TWIST1, AP1S2, PDE3A, HCK, BTBD19, EFEMP2, STC1, CEPT1, NRP2, SEPTIN11, RIT1, ESYT2, FERMT2, COL1A2, RASSF4, MYL9, NTRK2, SRSF3, ELK4, RBL2, ST6GALNAC5, RFTN1, SLFN5, NR4A1, CSF3R, PLEKHA2, MXRA8, GRINA, FNIP1, COL15A1, KCNJ8, AP2A1, COL8A2, SYNPO2, RGS1, SYNM, CALCRL, PLVAP, TAGLN, WTAP, SAMD4B, MS4A1, CNN3, CHI3L1, PARVB, BICD1, S100A9, KLHDC3, TNS1, ZFP36, FBXL20, SULF1, MBNL2, THBS2, LYVE1, TNFAIP6, CAVIN1, IL32, GSTM4, BCL6, TAF9B, PLN, SEMA6A, CNN1, GNAL, SOCS3, GREM1, TMEM158, BOC, PEA15, CLDN1, ACTN1, ACTA2, AGO3, F2RL2, HOXC10, CCL19, LAYN, NRIP1, PDPN, TRIO, C3, CRIP2, FIBIN, PLAU, BMP1, GAS7, PIP5K1A, CDC50A, C7, SMCHD1, S1PR3, PTP4A3, CCL2, SATB1, ARHGEF7, SLC2A3, AGO2, COL6A1, PRELP, TRIM28, CLMP, PI15, PTGDS, SERPINB9, NFIA, PDE4B, PECAM1, CDC42, EMP3, AP2M1, SRGN, ISLR, PTGS2, G0S2, ST6GAL1, MAP1A, PIK3R1, CLIC4, CXCL5, LOXL1, MNDA, SAMHD1, EDNRA, ANP32E, TGM2, RHOJ, SLC39A14, GNA13, EPHB2, CD4, ACTB, WDR1, ZFP36L2, FILIP1, KLK10, SULF2
Column: 41598_2021_43_MOESM3_ESM.xlsx-Sheet1-Gene_symbol
Caption: To predict miR-30c-5p target genes, the online tools and databases of TargetScan**2**  Supplementary Information 2

Paper: PMC8523699 (part 2 of 2)
